Source: Rummagene, which extracts columns of genes from supplementary tables. Genes are given as human symbols even where the study used another organism, and not in the table's order.

Genes (629): ANG, SGPL1, DTX1, CSRP3, RPS24, SEMA4D, GNAI1, COL6A1, PLA2G4A, GLUL, ZBTB16, HDC, NUP43, RPS21, MYOCD, DES, IRS2, TRIP13, TACC3, HSP90AA1, WNT11, AURKA, MYO1F, PDE7A, COL27A1, TKT, IL12RB2, CKAP2, RPS13, MYBPC2, MYBL2, MYO7A, GJB2, MCM5, IQGAP3, PGM2, MAF, RPS27A, KERA, CYP1B1, NADK, MME, PLD1, LDB3, NCF2, SDC4, NR4A1, MYL1, PTPRC, FAS, SLC39A4, VEGFB, RPL12, DOCK4, RPL6, NTS, ICAM1, ATF3, PMAIP1, OCLN, CKAP2L, WASF1, FOXM1, RPS3, MYL11, HCFC1, P2RY1, RPL8, RPS18, SH3GL3, RAD51, BCL2L1, CD163, COL1A2, HBEGF, SERPINE1, MFAP5, LY6G6D, EIF4EBP1, LAPTM5, PRKAA2, C1QC, RPS17, CCL5, MKI67, CALCA, SPP1, SSR4, RACGAP1, CLDN22, PTOV1, FHL2, ANGPTL4, IFITM1, COL16A1, CTSF, LPL, ITGB3BP, RPL34, CCNB1, RPS27, UBE2C, RPL18A, SPRY2, IRF8, BIRC5, SRGAP3, CHEK2, IRX1, CCND3, C4B, OMD, RPL13A, ENO3, ECT2, TGFA, RPS26, ESPL1, ANGPT1, RPS2, PRKN, ITIH4, RELN, POLR2K, SRP72, SOX9, CLEC7A, GATM, CSF2RB, CIT, CD86, RPL28, LCN2, F2RL3, HACD2, GPC3, ACTG2, ANK1, ITGAL, LMOD1, LAMB3, CDC42EP4, NCAPH, CD52, PIGR, PPL, DTL, TNNT3, RPSA, LAMC3, OXTR, SELE, KIF23, APOD, RHOQ, ITGAM, CDO1, CKS2, CSN2, IL1B, IL4, MAT2A, CD53, KIF2C, CCL11, ADSS1, RPS10, MUC15, MGST1, EIF1AX, SOX10, FZD2, MYL4, ITGB2, TNIP1, GOT1, CSN1S1, GUCY2D, SMC2, OLAH, GAS1, PTGES, TSC22D3, ERRFI1, RPS7, CCK, GLDC, LCK, MXI1, MMRN1, TNNI2, RPS15A, RPL10, ACTC1, ALDH1A3, RPLP0, THBS4, COL6A2, LCP1, CDKN3, THBS1, CCL2, ODC1, RPS19, NR6A1, TXNIP, GAP43, GLI1, ARG2, ADAMTS2, HPSE, PBK, PIGA, CDH11, IGSF6, EYA1, FMOD, B4GALT1, EEF1D, CH25H, CSF2RA, PERP, IFI30, CLSPN, RPS5, TNNT1, CENPE, KRT5, NME3, ASF1B, ZFP36, DDR1, VLDLR, NR4A2, NR1H3, TNNC2, ZWILCH, CLDN8, HSD3B2, COL23A1, AURKB, S100A6, GADD45B, LIPG, CHKA, FZD9, SDC2, CDC26, TNC, OLR1, KRT8, BNIP3, CENPF, IGK, ICAM4, TPM2, C1QA, GPX3, TGFB3, TPD52, HSPA1A, MMP19, H4C3, BDNF, KLF6, MB, EFEMP1, OGN, EPHB3, ACACA, POLE, CEL, CTSS, SLC2A1, ARHGAP11A, S100A8, PIMREG, FGF18, IRAK2, GP1BA, HAPLN1, AXIN2, CD63, CD38, RPS28, RORC, GSTM5, RPS25, RPL39, MRPL19, RPL38, MYCBP, LOX, RPL7, RPL14, TWIST2, KCNH1, TWIST1, MMP2, NUSAP1, ALDOA, LIPA, SOCS1, PTPN22, BMP2, MRPS7, COL7A1, MAOB, PELI3, LMO4, LUM, GSTK1, RPL30, EDA, RTKN, PRC1, ETF1, CASP4, TIMP2, TMEM176B, P2RX4, MPEG1, NPY1R, FKBP5, DGAT1, EGR3, RPS27L, CHRDL1, F13A1, ITIH3, CDKN1A, MYC, AGT, GSTM4, EYA2, RPL5, CNNM4, CDC73, NFATC2, CYP2E1, RPL17, IGSF8, SOAT2, PLAUR, DAPK1, FEZ1, S100B, RPL9, FTH1, ACSS2, PGAM2, COL1A1, TUT1, PDGFRA, SLC27A5, TYROBP, NFIL3, CD82, F2RL1, CTSK, RHOU, CLDN7, CLU, CDH1, INHBB, IRF5, GSTP1, VDR, EEF1B2, PRKAR1B, RPN2, RPL13, RPS8, P2RY2, UBA52, DNMT3B, KIF11, SERPING1, MRPL12, PATJ, CENPH, RAC2, PABPC1, MYL3, DSP, ENTPD2, TTK, RPS15, SLC39A14, SLC7A5, LALBA, IL6, ALDH1A1, SHMT1, PRSS8, RPS12, LEPR, SIRPA, CP, PABPC4, BUB1B, PDGFC, RPS29, ADH4, CD7, TPX2, NOG, AK5, CD2, RPL21, EIF5, RPL3, MFAP2, PLK1, TIAM2, CDON, MLLT3, CISH, LAP3, TAGLN, FCER1G, TOP2A, CAMP, RPL31, COL5A1, WEE1, DDIT4, MXD3, CKM, PTP4A1, CLINT1, S100A4, ESR1, PDPN, SOCS3, CCNL1, CLEC3B, RPL4, FADS2, HMMR, CAPN6, ITGA11, HCK, BTG2, TCAP, TNXB, ENPP2, APOLD1, CASQ1, ALDH9A1, MYH4, RPL19, COL5A2, PRODH, GINS2, TIMP3, ATP2A1, RPL18, RAD51AP1, CXCL9, RPL26, RPL15, ANLN, HTR2B, MUC1, PLK3, RPS16, RPL22, SCN1B, STX11, ERBB3, ACSL3, PPARG, SPTB, BMAL2, FASN, TCEAL1, RXRG, CCNB2, RPLP1, RPL22L1, CDCA3, RND1, ADAMTS4, RNASEL, STEAP3, SEC61G, CCNA2, CEBPB, PSAT1, JCHAIN, NCAM1, CXCL2, TNFRSF11B, GLI2, HPGD, RPL7A, SLPI, UHRF1, GSN, RPS4X, OIP5, CCL19, KRT18, GSTO1, TBX1, COL12A1, PTPN6, TFRC, CD14, KIFC1, CCNE1, PLK4, WNT9A, SEC61B, RPS9, PMP2, ITGB7, CDH3, SPHK1, KHDRBS3, SELPLG, TNFAIP3, RPS14, MYBPC1, RPL23A, COL14A1, CD83, ACSL4, CRABP2, RPL35A, FLNC, RRM2, ELOVL6, STAT5A, SCN5A, SFTPD, ALOX5AP, SGO2, COL9A1, ACTA1, RPL36A, NNMT, CLDN3, CSF1R, GPD1, PAK4, SYT11, RPL37A, SAT1, LMNA, EEF1A1, TGFBI, MGST3, PDHA1, ACSL1, CLDN1, RPS11, AP1M2, XBP1, RPLP2, MTHFD1L, RPL37, TK1, HNMT, SOD3, CCN2, CLDN19, FIGNL1, MYO18B, CDCA8, RPS6, PTHLH, MET, EGFR, TGIF2, LMNB1, MYOZ1, CCN1, RPL27, LGALS3, BLM, ARTN, RGS16, C1QB, LPIN1, THBS2, CDC7, TIMP1, MPZ, GSTA4, RPL10A, FBLN1, HELLS, MCL1, EIF2B4, APCDD1, SLC45A3, NEK6, ACTN2, C1QTNF1, S100A9, KLF4, NEK2, NINJ1, RPL36AL, PRELP, FLOT1, RPL32, LTF, ADAM8, RPL23, CXCL1, MX1, KIF20A, GALNT12, SPON2, MAFF, COL3A1, RPL36, GHRL, CNTF, RPS23, CSN3, IL7, DPT, TPT1, PALB2, FAU
Column: srep19196-s6.xls-Feuil3-Unnamed_0
Caption: Supplementary table S5

Genes (611): CD68, SPON2, LAPTM5, MYOT, IGFALS, ADSS1, IRF5, RPL36AL, P4HA2, CSRP3, MYOZ1, GUCY2D, BAIAP2L1, MYBL2, PPP1R15A, ANGPTL4, RPL26, INMT, F13A1, PPARG, CCND3, MX1, CKAP2, GPT2, CCN2, RPS28, EHHADH, RPS6KB2, CD9, DPT, RPS4X, TNFAIP3, F2RL1, ADAMTS2, IL4, TIMP1, ZFP36, SERPING1, RPL38, MYOC, IGK, AMPD1, SEC61B, ESPL1, EGR3, COTL1, ATF3, KERA, RPS20, TEAD3, SFRP1, RPL17, PDHA1, PRKAA2, SMC2, TNNT3, TIMP3, RPL7A, NTS, ASF1B, SELPLG, S100A4, MYL2, NR4A2, MKI67, TSC1, TNNC1, PTHLH, SFRP5, SIX1, FADS2, ADH4, CSN3, NUSAP1, RPS25, MAF, HPGD, RIOX2, PLAUR, MCL1, GPX3, CLDN19, LGALS1, P2RY1, LTF, KRT5, SLPI, COL27A1, CYP2E1, AK5, LEPR, LMNB1, TPM2, RPL27, TGFA, DCN, SDC2, C1QA, ERBB3, EEF1D, DGAT2, GALNT12, ALDH9A1, CD53, OIP5, NFIL3, S100B, CLDN7, HPSE, RPL4, MFAP5, IL12RB2, PDK4, RRM2, CEBPB, POLI, RPLP1, IL7, PIGR, PTPRF, MMRN1, RPL9, RPL34, ARHGAP11A, NCAM1, TWIST1, CCNE1, SNTA1, PLK3, CH25H, EPHB3, MAL2, RPL6, CD14, HOXD10, GSTM4, EIF4A1, WNT9A, LUM, NR4A1, TYRO3, CDH1, ESR1, CD74, LMNA, RPL30, KRT19, ADAMTS1, MYL6B, BMP2, MB, CDKN1A, FMOD, NUP43, RPL13, CCL5, CLU, RPL10A, BCL2L1, PRKN, ANGPT1, GSTK1, FGF18, SLAMF1, KLF15, CNTFR, TJP3, ELL2, BDKRB1, CDCA3, ACTA1, LPL, DGAT1, RPS17, RPLP2, CSF2RB, SIRPA, MET, NCAPH, AKAP5, ACSL1, GLRX, CD7, KCNA1, PRC1, COL12A1, ZWILCH, HMMR, MYL3, FAU, HSP90AA1, RPS14, RPS21, RPS27, IGFBP6, IGSF6, CLDN8, PIMREG, ATP6V1C2, EEF1A1, THBS2, KRT8, PDGFRA, KIF20A, ITGAL, ENO3, DTL, NCF2, ANKRD2, GAA, RPS10, PRODH, GSTM5, PDGFC, KIF11, RPL12, NR1H3, PTK7, SRP72, ZBTB16, RELN, OXTR, CSF1R, MAP3K8, SOX4, ALDOA, ALDH1A3, TMEM38A, ME1, RPL14, PMAIP1, LAMC2, JSRP1, ALDH1A1, LOX, SOCS3, CRABP2, P2RY2, GMFG, ICAM4, RPS6, PGF, HNMT, BIRC5, RPS18, CLCA1, BNIP3, DSP, SGO2, SOCS1, RPL7, CAPN6, WASF1, PHGDH, NTRK3, GDF15, C1QC, BLM, MCM5, AURKA, PGM2, VLDLR, RAMP1, LALBA, COL5A1, TYROBP, PGLYRP1, DDR1, MGST1, CCL19, MYL4, IL1R1, HGF, CDCA8, EIF2B3, TNNC2, F2RL3, NFKBIA, EEF1B2, MRPS7, GHRL, RPS15, ETF1, RPS15A, CENPF, CDKN3, COL14A1, ITGAM, TK1, MAP3K6, GAS1, HSD11B1, ANLN, ITGB2, HIF3A, RAC2, STAT5A, COMP, FLNC, CYP27A1, CILP, HBEGF, TXLNB, LIPA, SELE, GLI2, SCN5A, MGST3, HPX, CHAD, C1QB, EGFR, CDH11, RPN2, DNMT3B, CMA1, CCNB1, ALDOC, BTG2, TCAP, ANK3, LMO4, MYBPC1, NME3, ITGB3BP, ACOT7, TPX2, MRPL19, RND1, POLR2K, CAMP, SOX10, FASN, NEK2, KIF2C, PRPH, FHL2, LIPG, OGN, CYP1B1, RPL18A, CXCL9, PXYLP1, CCNA2, EPSTI1, FBLN1, CDC26, ANK1, RARRES2, TRIP13, MMP2, RPL36A, ECHDC2, SHMT1, RPL22L1, RPL10, CENPH, CTSF, UBA52, SDC4, LPIN1, KLF4, CNN1, WNT11, NTRK2, SPRY2, RPL19, NPY1R, RPL3, EIF5, CLDN1, C1RL, PLEK, TGFBR3, CLDN22, SPHK1, CD69, CCNB2, MYL1, ALDH3B1, RORC, PATJ, CTSS, RPL37, RPS12, RPS2, PBK, DTX1, HTR2B, RPS7, ACSS2, TPT1, GSTA4, LCN2, ST14, RPL31, H4C3, TNFAIP6, ATP2A1, CSF2RA, HELLS, COL9A1, FLOT1, KCNN4, SEMA4D, RPL23, PRELP, RAD51AP1, FCER1G, GSTO1, CXCL2, FTH1, BCKDHB, GPC3, TACC3, LDB3, SLA2, CD82, TTK, TRIM46, CKM, DES, SOAT2, RAD51, LAP3, PABPC1, NME1, CORO1A, ICAM1, GLDC, TAGLN, GSN, MYH4, TNNI2, RPL8, TGFB3, ECT2, ARHGAP4, HDC, RHOQ, ENPP2, RPL32, PRDX6, HOXD9, PTPRC, ACSL4, MYBPC2, STXBP2, RPL15, COL7A1, ANG, GINS2, FST, SMOC2, CD79A, CNTF, LSP1, GRB14, RPS19, COL5A2, PALB2, ACACA, MUC1, COL3A1, MPZ, BCL6, GLI1, RPS29, AURKB, USP11, SSR4, CKS2, SOX9, CKMT2, ODC1, CHKA, FZD2, KRT14, NOG, JADE1, CALCA, PTGES, NUP37, SLC11A1, RPL22, GFPT2, CD86, RPS27L, MAOB, TNC, FGL2, CDO1, RPL36, PLA2G12A, ITGA11, RPL21, LGALS3, EIF4EBP1, RPL5, RPS27A, CTSK, PMP22, SEC61G, RACGAP1, RPS16, MADCAM1, TFRC, CP, IL1B, RPL28, RPS5, GNAI1, ACTC1, RPS9, RNASEL, RPL35A, PDK1, MATN2, CD38, GSTP1, RPL39, PGAM2, CBX7, MYOCD, DUSP1, KIF23, RPSA, SGCG, IRAK2, PSMD8, BIN2, RPLP0, COL1A1, TNNT1, CRYAB, THBS4, RPS23, RPS8, UHRF1, MYC, CDON, CSN1S1, NEO1, MYL11, MYO1F, AHCY, ACY1, FIGNL1, BUB1B, PLD1, ACSL3, ARC, RPS3, CCL2, PLK1, RPS26, COL1A2, RPS24, SEMA3A, TRIP6, CD163, RPS11, ITGB7, MRPL12, UBE2C, AFF3, EGR2, CENPE, GJB6, MAT2A, OCLN, RHOU, KIF22, CD2, DUOX2, IRF8, MPEG1, CDC7, GADD45B, LCK, COL6A1, S100A8, ACTN2, GOT1, CTSC, CKAP2L, SLC39A14, TMEM176A, VEGFB, FOXM1, RPS13, AP1M2, RPL13A, CSF3, ELOVL6, THBS1, KLF2, IL6, RASD1, VDR, PLK4, RPL18, EEF1A2, COL6A2, COL16A1, HCFC1, SERPINE1, CCN5, TUT1, ITGB1BP2, CRY1
Column: srep19196-s6.xls-Feuil3-Unnamed_1
Caption: Supplementary table S5

Paper: PMC4725931
